Paper: PMC3582382
Gene lists read by software from the paper's tables and supplementary files (Rummagene). Names were converted to human gene symbols, whatever the organism studied; row order is not kept.

Column: v1.xml-TABLE_I-RefSeq_gene_symbol
Genes (16): ACE BDNF COMT DAOA DRD2 DRD3 DRD4 GNB3 GSK3B HTR2A HTR2C MAOA MTHFR TH TNF TPH1
